Paper: PMC5033653 (part 17 of 20)
Gene lists read by software from the paper's tables and supplementary files (Rummagene). Names were converted to human gene symbols, whatever the organism studied; row order is not kept.

Column: NIHMS753666-supplement-2.xlsx-pVA04-GENE_IDS_CANONICAL
Genes (1548): NBAS, PANK1, DGLUCY, GSDMB, HAO1, PEG3, ECEL1, BAIAP2L1, SH3TC1, RPL14, KCTD10, NLRC5, WARS2, METTL17, WDR19, PALLD, CCDC177, SPANXC, MGA, PTTG1IP, ABCA12, TRANK1, SYNM, KCNH8, FOXJ1, FAM194C, TRIM64B, IVL, DLC1, CELSR2, FAM9A, EYA2, MAFA, RHOU, NFATC2, RECQL4, OLFML3, KRTAP4-8, SON, ITGA3, MTR, SPATA31D1, KCTD3, DGKE, RAD50, ZMAT1, GHSR, PRKCSH, KRTAP5-5, CCDC89, PRB2, BMS1, THNSL1, RYR3, NFKB2, SLC46A3, FAM184A, KNSTRN, SIRT1, SLC38A4, SCAP, TOP2A, CFHR5, MMP21, MED25, SAFB2, FSCB, GPR42, SERINC2, TRAK1, ANK2, PYGO1, OR4C13, SHC1, FOXO6, SERPINF2, KRTAP5-10, ZNF71, CACNA1A, CYP3A7, GGN, FAM20C, FKBP14, DSG3, EFR3B, OTOG, CREB3L1, PTER, NUP93, PHF21B, CSF1, SH2B2, NUP50, ATXN10, CNTN5, SKI, PCNX1, IQSEC3, TMEM132A, EHBP1, KCNN3, PDE11A, EPHA8, POU6F2, CNTN2, EVL, SPEN, SPRN, RANBP3L, MIB2, PPP1R3D, ZNF90, MYO18B, METTL21C, TNFRSF11A, MUC7, TTC6, FGF5, ABCD3, ALMS1, SVEP1, PTPN23, AMMECR1L, INTS11, FLII, RGL3, CEP19, SLC49A3, PCDHGB1, FAM47A, KIF27, RO60, NWD1, TMC6, TENT5A, KCNQ3, GBA1, MDGA1, OR4C6, HIP1, ADCY4, NUDT19, LRRC47, STK32B, CFAP251, MTCL2, APH1B, LY6G6C, ZNRF3, SKA3, HIRIP3, KRT77, ZIC5, FAM8A1, A2ML1, SLC4A2, VPS54, MFHAS1, ZNF57, AGMO, GNRH2, FASN, BEGAIN, TNFRSF13C, OSBPL5, VCP, EPB42, ASPM, GALNT11, APEX1, WDR25, TAL1, ZNF341, TIFA, CHD9, KRTAP10-1, JHY, MEAK7, APCDD1L, NOTCH3, PSKH2, OR52B2, PDCD11, GOLGA8S, FMO4, NUTM2B, MAS1, FAM47C, FANK1, INTS10, ERI1, TMUB1, GID4, OVOL1, MAP3K10, PCDHA1, MYO15A, SRSF12, EML5, LNP1, TG, USH1C, LARP4B, TPSAB1, SIN3A, KIF1A, GOLGA6B, HELZ2, GAGE2A, USP17L2, SEMA6D, RP1L1, CEP131, ZNF681, DQX1, LARS1, MAGEC1, HPSE2, ANKFN1, TRIM43, TRIM59, AKAP13, CLTCL1, PAPLN, EMILIN3, PIM1, ADAMTS20, RTTN, MCM3AP, SLC16A11, PRKD1, RRP12, CUL7, TJP3, XPO5, WDR81, ATXN7, ZNF512B, PNPLA3, XRN1, PLA2G4D, MAD1L1, PKD1L1, CHRNA3, FSIP2, RANBP17, DRC11, P3H3, MTF1, CER1, WASHC5, SPAG9, AGRN, SEC23IP, MRGPRD, MCM6, CACNB1, NLE1, SHOX2, ACTMAP, CCDC90B, SMIM3, BRWD1, ONECUT3, NOTCH4, MRPL21, KIAA0408, PCDHGB4, MAGEB10, PRAMEF1, MEP1B, APEH, BAG5, VPS13B, LTF, RIN1, SKIDA1, ABCB6, CFTR, ODF2L, NIN, CNOT6, POM121, LRRC49, ARHGAP22, PADI3, SPINK1, ZNF844, KRT78, SELP, NDUFS2, RFLNB, ASAH1, AHNAK2, HDLBP, CYB5D1, GRK7, AK7, KRTAP4-2, RGPD4, C1orf116, SPDYE4, GIMAP5, NLRP5, AGAP4, ARHGAP30, HK2, ZNF417, TRPM4, MUC19, ZNF541, FADS2, LRTM3, HRCT1, POMZP3, USP29, ABCA2, R3HDM4, NOC4L, SLC29A4, ANKRA2, ATN1, IZUMO2, CHRM3, IFT88, LRP12, TNFRSF10C, SHANK3, PLXNA2, KRTAP4-11, MAP7, DBF4, LIAT1, MIEF2, FCHSD1, ZNF582, CENPB, WNK4, GRK5, ZC3H12D, HLA-DPB1, TSPAN10, TARS1, HKDC1, WDR27, ZNF682, KIF26A, ADGRL1, MUC12, GPC6, ETV2, NAP1L3, DFFA, ZC3H3, TBC1D13, FIZ1, FGF1, POTEF, PDZD2, ATPAF2, MRPS35, AXDND1, STK17B, CYP2D6, KRTAP10-6, ADAMTS2, RSPO2, HEXD, BLVRB, FOXD4L5, ZGRF1, GLYATL3, TAS1R1, BCLAF1, AUP1, ATP8B3, BRSK2, CTRC, USP17L18, PLEC, CACHD1, HOXA9, CDH10, SACS, OR51E1, PRSS16, CES1, ZNF740, ICA1L, PCF11, DAAM2, OSGEP, BTN3A3, LURAP1L, KRTAP5-1, ARAP1, MEGF8, HAGH, NMT2, H3C13, SPEF2, MAML3, SPINT2, PDS5A, COL7A1, ANO10, SEMA4G, NCAM2, CLIC4, POMGNT1, DYNC2I1, TRPM5, CFAP92, CSPP1, ARMH1, ZNF205, RND1, ASPN, RESF1, IL7R, ARID1B, SFSWAP, FBXO41, HEATR1, FPGT, MCM4, ABI1, HAPLN3, RGPD3, TRMT9B, SFTPD, LRCH4, HTR3D, ERICH6, LRP2, ZNF646, ST8SIA6, CRYGA, RPF1, PLCB3, CCNP, MISP3, INF2, TCOF1, PRB4, FLG2, FBRS, MAPK3, SPAG17, DHX35, C11orf24, OSBPL6, NEFH, TNFRSF10A, RRBP1, XKR9, WNT1, C2CD5, GPSM1, ATXN3, ZCCHC8, ARHGEF5, THSD7A, SLTM, TUBA3D, MMS22L, IL12RB2, ANKS1A, ACO1, CARMIL3, CDC123, CDR2L, NPIPB12, DNMBP, TMPRSS15, ALPK3, HLA-A, FMN1, PKP4, CANT1, HLA-DQA2, SELENOO, RSBN1, ADAM29, NDUFV3, BRCA1, ALPK2, INPP5F, SRP68, NPAS4, COL5A3, GLIPR1L2, CPEB1, OR10C1, KDM6B, LMBRD1, GDF11, ENTREP3, PHF3, ZNF747, TEFM, OR7D4, LNPEP, FNDC9, ZNF91, PRAMEF2, ULK4, DSCC1, CARD14, ADAM18, ADAMTS7, SLC45A1, FAT4, CEP170, IL27, ZNF772, PAPPA2, CBFA2T3, ANKLE1, TBP, TTC21B, LRRC37A3, MGRN1, CNPPD1, SEMA6A, SERPINA3, DCAF8L2, THOP1, ARHGAP35, ZKSCAN3, ZNF66, FZD6, F5, CHTF18, CYP1A2, DDX31, TNIP3, PHC1, SIPA1L2, ANKRD61, SLC7A1, ARFGEF2, ENTPD7, KRT76, SEPSECS, GAPVD1, MAN1A1, KRT10, PPP6R1, KPNA7, HOXB3, ZNF383, PACRGL, LILRA6, LARP7, DRC2, AJM1, GZMM, B3GLCT, PRAMEF4, SLC12A1, FLG, ARHGEF38, TGM3, RYR1, TCF21, FLT4, KRTAP4-7, LRP5, PRG4, OR13C9, PRMT2IP, TRAPPC9, PSG8, LPIN1, TTC16, OR2B2, CCDC12, CNTN6, LAMA2, AR, ABCA3, PRRT4, PABPC3, TOP3A, CFAP184, TENM4, TIPIN, ZSWIM5, DST, MIGA1, LRRC14, ITGA9, ZNF141, DYSF, KCNC3, POLDIP3, CIMAP1D, TAF3, ANAPC2, MOV10L1, CBX2, CUL4B, MAGT1, FER1L6, SSC4D, FOXN3, CPB1, SLC25A20, PLEKHG4, GOLGA8O, ZNFX1, STK26, DNAH17, HERC2, RBBP8NL, SCN3A, DPEP2, DCDC2B, SNAPC1, GTPBP8, MYBPC3, PRR15L, LAMA5, TICAM1, GEMIN4, MYO3A, MPO, P2RX7, TAF1C, MRPS9, NCKIPSD, ATM, LBHD1, GUCA1C, SLC25A47, DBNL, MARCHF10, CPSF2, LINS1, PIEZO1, SBK3, PRKRA, PNLIPRP1, TRRAP, CEBPE, HES6, TREX1, OR8U1, ARMCX4, SPTBN5, ITGA10, TXNDC2, OR1S2, FOXD4L3, PCDHA3, CSRP3, PTH2R, ZNF415, C1S, GOLT1A, DIDO1, SARM1, MTMR9, RAI1, KCNH6, PCDH15, SLC25A23, OR3A2, OR6B2, TTLL6, CDC23, PCDHB3, GOLGA6C, FAM120B, SRPRA, STRA6, PSG1, KRTAP5-4, GRB14, SLC38A11, GNLY, FAT1, KDM1B, CCRL2, KRTAP5-8, LPA, DSPP, SFI1, PTPRN2, BICRA, TRPV6, CACNA1F, RCC2, GUCY1A2, CDH24, MAN2B1, BACH1, PLEKHH3, POLD1, C3orf62, ENTPD1, RPS6KL1, TEKTIP1, OR11H1, NHSL2, REXO1, OPRM1, DNAH5, PDIA2, ANKRD26, CREBBP, NBPF1, MMP19, CASKIN2, FLNB, SLC25A16, PLD2, USP43, RERE, MVP, KMT2D, COL24A1, ZNF641, KLRB1, ASCL1, EIF5B, KNDC1, HSD17B4, PKDREJ, MUCL3, ZNF750, ZNF366, FRAT2, ZNF469, HGS, ZNF552, ZNF154, PREX1, OR1F1, FUCA1, MS4A14, FBN3, FH, MPRIP, ATP2B4, DLEC1, PRLH, AKAP6, ZBED11, NOMO1, CHMP2B, SLC12A4, GAA, BCORL1, LIG3, IGFLR1, AXIN1, ARHGEF17, SPEG, LAMB2, GADD45GIP1, VPS72, NKX2-3, GAB2, SLC14A2, TSHZ2, MMEL1, ANKK1, DDX11, SOX21, ZNF479, PIGQ, TESMIN, PTCH2, NOL11, LCE2B, KRTAP5-7, ACY3, SLC6A16, NID2, KCNK13, EP400, MMP14, CDH5, STING1, UMODL1, NEU4, SLC7A13, TMEM128, ZSCAN20, KCNK4, OTOF, MFSD6L, DHX37, MMP9, DENND2C, TMPRSS11E, EPS8L3, IGF1R, POR, PRAMEF7, MMP20, INHBE, ALB, PCMTD2, FGF4, TEPSIN, ISOC2, IRAK3, SLC7A8, TMCO4, AGAP6, PTPRJ, WDR70, ADAMTSL1, HERC6, EXOC2, MAGEA1, GOLGA3, ADCY9, SI, QRICH2, UCHL5, ARHGAP24, ITIH2, COL3A1, UGT3A2, PPP1R12A, PPFIA4, CCDC40, GLYATL2, DNAAF2, DNAH2, BLTP3A, ALKAL1, NPEPPS, KRTAP10-10, CDHR1, ETV5, PEAR1, PGA5, HMCN1, PPP2R3B, ADH1B, ARHGEF18, RGS11, ABCC12, SYNE2, ENTPD2, CPNE7, UTP6, PLAU, SPPL2A, DIAPH1, AFDN, GAN, HAL, ATXN1, CCDC183, OR2A7, LUZP1, AVL9, NCF1, CYP2E1, PIP5K1C, ARHGAP5, ADA, TACC3, HIC2, DMRTC2, KDF1, SYT15, CGNL1, SHMT1, NEIL1, MTNR1B, IL17RA, ZNF493, TRAF7, DNAH10, VTCN1, YY1AP1, MUC17, SCN9A, TAS2R3, GTF3A, SH3RF2, C1orf167, HOXA10, HMG20B, ZNF14, CCDC166, ZNF700, MACF1, PRDM11, AMY1C, UBL4B, SLC5A9, HLA-B, NCAPG, HLA-DQA1, TOR1AIP1, TIMCC, SPATA46, SH3GL2, TULP4, CCDC190, SETD6, TRIO, CEACAM5, SLC9A3, KRT71, NLRP14, OGFR, NOD2, MAMDC2, CARD10, PCLO, PCNT, ARHGEF40, BDP1, KRTAP4-3, GLP2R, FBH1, PRDM9, TNFRSF13B, RIOK1, OR1J4, AFF4, HECTD4, CHD3, KAT6B, ABHD18, TDRD3, TMEM115, CDK11B, CYP24A1, PLXNA1, NOL4, OR51A4, VSTM1, MMRN1, ATRIP, MADCAM1, VCX3A, ZFYVE28, ZNF571, CLDND1, MAML1, NIT1, ENO3, CHKB, PIGF, BLVRA, CORO6, HSPH1, NBPF4, TLE6, SIX5, MUC2, S100A11, MDN1, RNF25, TACC1, MSH6, RNF19B, SCN10A, NUP210L, ATOH1, CRMP1, LDHB, NUP210, TRAPPC14, DPYSL4, BPIFB2, FAM187A, TPSD1, PLPPR3, ARHGEF10L, DNAJC13, NGEF, ZFHX4, VEZF1, TAF7L, ADI1, KSR1, IPO7, KDM4A, PSMD9, CSNK1D, ABHD4, SYNGAP1, APC, TTN, PDZD8, CHST11, RXRB, VAX2, CDHR5, HHAT, BAZ2B, DRD4, RELN, ACSS3, ENG, PP2D1, NRG1, TAF6, EIF5, MCC, TXNDC16, MGAT4D, FAM149A, ABCC8, FAM78B, CHERP, PLEKHD1, CD244, HIVEP1, SLC22A1, PRDM12, LAMA1, RET, DNAH7, DOCK7, MARCHF8, ZNF37A, PRRC2C, PRP4K, HSF1, TET2, ERAP2, KRTAP10-12, SUCLG2, REV3L, FAAP20, ZFP37, SMIM21, ALG8, LATS2, SLC22A31, MSH2, PIAS3, PSORS1C2, PACC1, TUBA8, LZTS3, MUC6, WBP11, HTT, PCDHGA4, LTBP4, DPY19L4, POMC, KEAP1, CD101, CHDH, FAM151A, POTEJ, HLA-DRB5, DNAH11, CEP128, DAG1, OR2W1, GARIN3, SGO1, CLIC6, NFKBIB, MYH1, SH2D3C, FAM186A, KLHL28, SUPT3H, RNF183, BRI3BP, LCMT2, GOLGA8T, ZNF280D, HAO2, KRT25, RPA3, RASGRP1, ZNF716, CDK18, R3HCC1L, PEX5, GPR107, MUC4, TDG, GPX1, NUP188, INTS4, TRMT13, EFCC1, CDK5RAP2, PANK4, CLEC18A, PCDHA8, GPRIN3, ATRN, ACSS2, COL18A1, IL17RC, GBP3, F12, MACO1, RBPMS2, THAP7, AFF2, MUC5B, KRTAP10-11, PDPK1, DLAT, ZNF846, CFAP46, KLHL31, SLFNL1, KIAA1614, KIF4B, CIRSR, AHNAK, HNRNPUL1, ZAN, RGS3, SELENOI, DOCK1, KIF25, TMEM41A, HSPG2, TMEM25, MUC16, SIGLEC1, DNAH9, ANO9, RSPH6A, GSTM5, FYN, SCN5A, TRNT1, OSBP2, OBSCN, BSN, SORBS1, GPATCH1, LRRC37A2, CFAP126, PGAP6, ADRA1D, CXCR1, WDFY4, CPED1, ARHGAP9, PLXNB1, NIPA2, OR2T29, RND2, RPL5, SLC22A16, AIFM3, GDF7, LLGL2, NUP214, FBXO10, BICC1, DAB2IP, GOLGA8H, BCAP31, WWP2, VPS37C, DTX1, HECA, MBOAT4, NPHS1, SLC25A34, VCAN, ADPRHL1, PHLDB3, KMT2C, CUBN, OR7A5, SORCS2, N4BP2L2, ESRRA, PCDHGB6, SPAST, CPNE2, LTBP3, CES5A, PGA3, FRMD1, C11orf96, FN1, BOD1L1, PDLIM5, MED12L, PRR23C, TBC1D2, ROBO2, TRMT61B, MYH14, HELQ, NBEAL2, SRA1, L3MBTL1, SV2C, SMARCC1, MKI67, KRTAP9-1, PLK4, RPH3AL, ITGA1, GLIS3, CNTNAP3B, OR4F17, IGIP, USH2A, AFAP1, NEB, SPTBN4, DCC, SMPD1, PRODH, CDH19, HDAC5, TYRO3, MIS18BP1, PFKP, ITPR1, ALPG, RBFOX2, RUNX3, SAMM50, SLC25A28, CCDC141, ABCD2, DCHS1, KLHL29, MDC1, ZNF729, ZHX3, BST1, GAREM2, YLPM1, BAIAP3, DEFA6, SRSF6, ST14, DISP3, HRC, ACAD11, CFI, REEP4, PCSK5, ALG13, CLDN23, RAD54B, CDH2, MYADM, PITPNM1, ALDH18A1, FOXN4, TOP2B, CCDC170, LRRK1, STX8, MYO1H, ADGRV1, OR6C70, ATR, RBMXL3, SYCP2, RAD9A, ICE1, KMT2E, IGDCC4, BRF1, NAA25, PGLYRP2, SUN2, COL4A2, TCHH, HLA-DQB1, URB2, CDH13, GOLGA8Q, KRT9, DLGAP4, INSL4, FHIP2A, MS4A15, ST8SIA4, AVEN, CACFD1, SBF1, DHX38, SMARCA2, ACKR2, WFIKKN1, CLCA1, MSLN, ZC3H18, PTPN21, ACSM3, HNRNPDL, PCDH12, ZNF217, BAZ1A, PLBD1, APBA1, RRP15, SNRNP70, SRRM4, IZUMO3, RAB40A, TPR, ZHX2, ANKZF1, VASN, DENND4B, GCAT, COQ6, NSD3, PILRB, WNT5B, PDE4DIP, ABHD17A, DGKQ, IL17RE, KRT18, AKNA, HMX1, THAP8, AQP12A, GOLGA8M, KIF14, SAXO6, NBEAL1, TTF2, SAA2, LRRC61, PIK3R5, C8orf90, GDNF, PRR12, NAT14, RBM6, VCX, FAABTP, TRIOBP, CNOT2, DHX32, MSTO1, IFNA4, GUCY2D, SPHKAP, RPS6KC1, TMEM132D, RRS1, ESYT3, INPP5D, RHBDD2, SHC2, AGAP5, MN1, SERINC1, ATP2C2, NUCLEOLIN, TOR3A, PARVB, HR, JMJD4, DEAF1, CDCA2, IGFBP2, DUOXA1, BASP1, TSC2, EXOC6, SYNE1, COBL, GIMAP4, ZNF208, DCHS2, NCOR2, UNC13B, CST8, NOB1, RAPGEF4, COL11A1, NOP9, FUBP3, SDCBP2, ACOX3, GRIN3B, CYP4B1, ASTN1, WSCD1, AGT, MUC22, TUBE1, MED13L, GATM, MCM8, GALP, GLIS1, P2RY6, IGSF9, ARMC3, MTERF1, FRMD3, ZNF549, CHKA, PLCD4, LTBR, ANKRD31, DNTT, COX6C, SZT2, NDUFAF5, CD63, PACS1, GCSAML, GASK1A, GPR142, SPTY2D1, RAX, NXF3, SORCS3, CYP2A7, GTF3C4, CDH15, SEC14L3, MYOM2, SDHAF1, CLSTN3, WIPF3, SBSN, SYMPK, FADS6, PKD2L1, NACAD, MOK, VARS1, GMIP, SLC44A4, MGAT5, PIEZO2, SGSM2, CPAMD8, SMURF1, HLA-C, MEFV, ADCY5, FIBP, ZPR1, DIAPH3, SP3, TEAD4, MPZL3, TPD52L2, ABCB1, ATXN2, UNC93B1, CFAP77, ANKRD2, IQCN, COL5A1, COL4A1, CCDC59, PTPRC, ADAM33, PANK2, CEP152, ULK1, POLK, SLC26A9, MUC21, POLRMT, MRPL35, KRT86, TMEM231, SIPA1, HLA-DRB1, DOCK2, KCNH2, DYNC2H1, SAMD9, APOB, SLC9A2, MAGEA8, CLP1, CAPN10, MON1B, DELE1, ARSD, UPK1B, SLC12A7, LRP1, WWC2, RBM44, HRNR, KRT81, NT5DC2, SCARB2, OR2T34, KIF16B, LRRC37A, KRTAP1-1, ITPKC, ZNF609, ZC3H13, CFAP73, SCRIB, ZNF442, UGT2B17, MRPS7, OPALIN, ITIH5, MEX3D, PCDHA12, SAMD1, PER3, TNNI3, WFS1, CHEK1, TATDN1, AGAP3, HYDIN, ZFP42, SLITRK5, CORIN, MMP17, EXOC3L1, FANCA, LRTM2, AJAP1, CITED2, MYOM1, ENGASE, OIP5, OR2T35, ZNF827, ZDHHC11, DMRTA2, PRAM1, PRDM15, RYR2

Column: NIHMS753666-supplement-2.xlsx-pVA04-GENE_SYMBOLS
Genes (1666): KRT81, ENO3, ETV5, ACO1, RND2, KLHL31, GLIS3, MPZL3, GUCY2D, HR, SLC25A48, GDF11, ITGA10, GRK5, ADPRHL1, BRF1, SLC44A4, VPS13B, ARMCX4, ANAPC2, MUC7, SMIM21, SPATA46, NRG1, CARD14, N4BP2L2, FAM47A, NID2, CACNA1F, BRSK2, ITPKC, FAABTP, ZFYVE28, NPEPPS, DLAT, GMIP, CPB1, BCORL1, CGREF1, PTPN21, SYMPK, DLC1, MAD1L1, KCNN3, CST8, GAA, PCSK5, SPAG9, EPHA8, FAM47C, CCDC183, ZFP37, KNDC1, MYO3A, KMT2C, IGF1R, INTS4, CHKA, COL5A1, PSKH2, BEGAIN, MMRN1, MYDGF, SPATA31D1, OR2T29, MUC22, ASPN, KDM6B, FER1L6, INSL4, ACTMAP, CNTN5, PTPN23, OR52B2, MCM3AP, PANK2, RO60, IDUA, FRAT2, NCAM2, ARHGAP5, CDC123, SPRN, SYNE1, TEFM, CREBBP, LLGL2, GLIS1, TMEM128, TAL1, USP17L2, LUZP1, FAM78B, TIFA, PRKD1, VEZF1, CEP170, SZT2, DTX1, CCDC12, ABCC8, CIRSR, FOXD4L6, SYNE2, C2CD3, NCKIPSD, SLC5A9, ATXN10, PTPRC, NFKB2, WFIKKN1, ECEL1, LRRC37A2, SLC7A13, HDAC5, RPS6KC1, MEFV, GLP2R, KEAP1, GPR6, BLTP3A, SCNM1, FKBP14, LDHB, USH2A, RXRB, RND1, SLC38A4, SPHK1, ZNF740, SEPSECS, GPRIN3, OR2A7, OGFR, GARIN3, CD101, POMZP3, IQSEC3, LRRC14, MGA, FSCB, WDFY4, NUP214, THAP7, CPNE2, TMEM231, DYNC2H1, WNT1, SMIM3, PITPNM1, ARHGAP35, MYH14, MBOAT4, MAGEB10, SUN1, TCOF1, TCHH, SLC4A2, PARVB, DENND2C, NACAD, SRPRA, PLA2G4D, ARHGAP9, FAM9A, CYFIP1, SIRT1, LTBP4, PTTG1IP, TMPRSS11E, BAZ1A, KDF1, ABCD2, HLA-C, QRICH2, TRMT9B, OR4F17, PCLO, CORO6, MUC2, MCM6, SERPINF2, SLC14A2, PLXNB1, TRIM64B, TENM4, FMO4, ZNF141, ANTXRL, ZNF682, ACSS3, HLA-DPB1, SLC25A20, RAB40A, ARHGEF5, ZNF469, KCNH6, VCAN, MIS18BP1, AGAP6, FUBP3, NOL11, ARHGAP30, SPINT2, ANKFN1, FIBP, FAM120B, DDX31, NBPF14, ZGRF1, CHMP2B, CDH10, FOXD4L3, PLK4, MPRIP, MTMR9, POLDIP3, INF2, RGPD3, AKAP6, HLA-DQA1, CNOT6, FBH1, TACC3, HSPG2, EXOC6, LTBP3, HLA-DQA2, TOP2A, DLEC1, SPATA31A3, PCDHGA4, MTCL2, TAS1R1, CACFD1, ATR, TMEM115, SKI, YY1AP1, TPSAB1, PLEKHH3, IQCN, LARP7, HRNR, ZC3H3, CPAMD8, BRD1, TOP3A, NBPF15, LRP12, DNAH7, GAREM2, ZNF571, IGFLR1, KRT76, FOXD4L5, GOLGA8Q, FAM151A, NDUFV3, CFTR, HERC6, CPEB1, HMCN1, BICC1, AFF4, SUCLG2, FAAP20, C1S, DHX32, NDUFAF5, TATDN1, COBL, NUP210, CLTCL1, SI, PRAMEF22, KIF1B, NUP210L, MRPL21, SPAG17, POLK, MMP19, AVL9, BICRA, DCAF13, BPIFB2, GOLGA6B, LURAP1L, NLE1, P2RX7, TRMT13, OPRM1, TUBA3D, GCAT, REEP4, CNTN2, MYADM, ANKRA2, UNC93B1, SARDH, KDM1B, MDC1, L3MBTL1, CGNL1, PRP4K, MUC19, GPR42, FZD6, HOXA9, SCRIB, SAMM50, MUC16, MRPL35, ZNF415, ATXN2, STK26, PTPRJ, KRTAP4-7, KRT77, WWP2, CYP4B1, POTEF, TMOD4, TNRC18, GASK1A, MEGF8, SIX5, SDHAF1, RCC1L, NHSL2, WDR19, WIPF3, CRYGA, ENTPD7, HAPLN3, CYP24A1, HLA-A, GIMAP4, CYP2D6, HGS, ADGRL3, SIGLEC1, PKDREJ, GOLGA3, HAGH, NCOR2, TNFRSF13B, ZNRF3, NOD2, PLXNA1, SEC14L4, FGF5, PRDM12, EVL, SPTBN4, ZNF827, CCDC190, SLITRK5, HTR3D, DPY19L4, ADAM29, VARS1, TYRO3, PIM1, FAM149A, TNXB, DGKE, CENPB, TOR1AIP1, TSPAN10, ZNF549, TTN, FHAD1, RRS1, ZNF541, KRT25, TICAM1, TTF2, TNFRSF10A, VKORC1L1, TBC1D13, ASAH1, UNC13B, CHTF18, NCF1, ZC3H18, SLC25A23, CHRM3, CDH2, APOB, NUDT19, MICAL2, TMPRSS15, CPNE7, POR, SRSF12, NEDD4, KDM4A, OSBP2, LY6G6C, LRCH4, GTPBP8, CLIC6, KRTAP10-12, PDE11A, HECTD4, USP43, GOLGA8S, HIP1, IZUMO3, C17orf100, RESF1, TSPY8, TMEM25, FOXN4, RPL14, PCDH15, ALPG, PCDHGB1, CNOT1, SLC45A1, PRSS16, CYP1A2, HECA, GAN, ZAN, MUC21, FMN1, CLIC4, PDLIM5, WSCD1, NXF3, PTCH2, CCDC59, SH3TC1, SON, PRAMEF5, MCM8, NBEAL2, PRAMEF1, COL4A2, LRRC63, CFHR5, SLC25A28, OR7D4, BCAS3, NBPF4, PCDH12, COL11A1, TRANK1, LRTM3, KCTD10, MMP14, DEFA6, NPHS1, RNF19B, LIAT1, SPANXC, TULP4, ZHX3, SEMA6A, MFHAS1, PPP6R1, NAP1L3, HRC, LPA, HDLBP, ZNF417, WDR81, TRIO, OSBPL6, GRK7, SVEP1, SBSN, LTF, NEU4, RBMXL3, SPEF2, SLC25A34, RPS6KL1, GRB14, DRC11, PLXNA2, KLHL29, MAFA, PRKRA, ASCL1, PREX1, DGKQ, MSH6, ATRIP, PKD1L1, LZTS3, RSBN1, KRTAP5-5, ADGRL1, CCDC177, SAMD1, PCDHB3, ATP6V0B, IGDCC4, LRRC37A, GCSAML, MAP7, C1orf116, RYR3, RELN, ANKRD26, RRP15, LRRK1, ACAD11, BST1, ARID1B, CDH15, MAS1, HNRNPDL, MED12L, ADCY4, BRCA1, PEG3, DMRTC2, RIMS2, DNAH2, STK17B, SKIDA1, CDK5RAP2, FOXO6, CEP290, DYSF, CDHR1, PAPPA2, MTERF1, MYH1, SLC16A11, FBRS, FAM174B, LRP5, CLDN23, OR1J4, FLT4, ADAMTSL1, OR2W1, AGMO, PNLIPRP1, ZCCHC8, NBAS, ADI1, FHIP2A, MMP20, SETD6, DNAH10, TACC1, CHST15, ERI1, LRP1, RSPO2, LILRA6, FAM20C, ZC3H12D, VASN, OR8U1, RYR1, ABCA12, PTPRN2, NIPA2, ATP8B3, RBPMS2, EHBP1L1, RSPH6A, SP3, NT5DC2, ZNF66, TTC16, DMRTA2, F5, JMJD4, ENTPD1, AMY1C, ZIC5, METTL21C, ARHGEF16, ACSM3, SPTBN5, PHF21B, SIPA1L2, KCNK4, SCN3A, ZNF846, TMEM247, ANKLE1, WASHC5, MUC6, MANEA, OR1S2, TXNDC16, FGF4, DAG1, ETV2, ACKR2, REV3L, SCARB2, DCDC2B, MS4A14, EYA2, OR10C1, DQX1, ZDHHC11, OR2T34, KCTD3, COX6C, OR4C13, SEMA4G, ACSS2, MGAT5, PKP4, PDPK1, NPIPA8, AGAP5, MKI67, XKR9, NOTCH3, NLRC5, MRPS9, GLIPR1L2, BMS1, WFS1, ADAMTS2, KIF27, DNAJC13, PABPC3, RBBP8NL, CSRP3, BRWD1, SBF1, MOV10L1, COQ6, PDS5A, PANK4, OR2T35, AGRN, SFI1, NKX2-3, ATPAF2, FANCA, FAM194C, CEP19, DNAH5, NUP188, SEC14L3, OTOF, FCGBP, KRTAP5-1, CSPP1, DAAM2, ZNF729, HIRIP3, IL27, H3C13, GUCY1A2, THAP8, FSIP2, UGT3A2, PRAMEF7, APEH, VCX3A, SORCS3, GRIN3B, GADD45GIP1, PLSCR5, SLC26A9, NPIPB4, SYTL2, CELSR2, KRTAP9-1, GOLGA6L10, DNAH14, CHST11, RUNX3, GBP3, SCN5A, NGEF, CDH5, ATOH1, MIGA1, BRI3BP, OSBPL5, MYO18B, ABCB1, TTLL6, SAMD9, ZNF772, C10orf53, NOMO1, TEAD3, CDH19, MAML3, NEB, S100A11, ITPR1, JHY, CFAP73, TSHZ2, AHNAK2, DSPP, DNTT, CUBN, ARHGEF10L, AGT, WBP11, RBM6, TBP, CCDC89, MYOM2, MAMDC2, BDP1, NCAPG, F12, RFLNB, DNAH11, SLC6A16, PIP5K1C, TAF6, PIAS3, RAPGEF4, OR3A2, PRB2, SLC49A3, GOLGA6L1, TUBA8, CCNJ, NDUFS2, IFNA4, CUL7, RPA3, PLAU, IFT88, ARMC3, CHEK1, UTP6, SYT15, KNSTRN, SUPT3H, VPS37C, SSC4D, ABCD3, TEKTIP1, DCHS2, ANKRD42, CEACAM5, RNF183, HSPH1, POMGNT1, AJM1, MYOM1, MRGPRD, KRT18, VCP, SKA3, HYDIN, PCDHGB4, PFKP, MCM4, CRYAA, ZNF687, ANO10, PCDHGB6, ONECUT3, TET2, ARMH1, A2ML1, SERPINA3, IPO7, BASP1, DACH1, MN1, SLC12A1, PLEKHG4, CAMKK2, PRAM1, ABHD18, CNPPD1, AK7, TBC1D2, KRTAP5-8, TESMIN, CYB5D1, CBX2, MSLN, PER3, APBA1, TIPIN, SGSM2, ZNF442, ZNF37A, AJAP1, ST8SIA6, TSC2, C2CD5, MEP1B, FYN, OR51E1, DEAF1, SPHKAP, PDZD8, INHBE, ATP2B4, R3HCC1L, SLA, PRRT4, TNIP3, SH2D3C, EIF5, PLPPR3, ATM, INPP5F, GPATCH1, VAX2, PDIA2, GHSR, DOCK7, CARMIL3, MAGEC1, KRT71, ABCA2, MMS22L, YLPM1, GAGE2A, DISP3, ALG8, FBXO41, SDCBP2, OVOL1, CXCR1, PACRGL, ANK2, KRTAP4-8, TPR, COL7A1, ATXN1, PCDHA3, NUP93, ESRRA, NEFH, PP2D1, TNFRSF10C, KCNQ3, CANT1, ADH1B, TLK2, SDIM1, ZSCAN20, RANBP17, DNAH9, SMARCA2, DCC, ISOC2, AGAP3, PGA3, ZNF479, PRKCSH, CACNB1, ADCY5, SORBS1, KLHL28, NWD1, APOL4, CDH24, PRAMEF2, ZNF716, PCNT, ABCB6, APCDD1L, PRAMEF4, BABAM2, DENND4B, REXO1, NOP9, ULK4, WDR70, NAT14, THAP3, LILRB5, HPSE2, TRAF7, VPS54, ARHGEF40, MUC12, LTBR, OR51A4, DUOXA1, PCDH20, PCDHA8, KMT2D, RAD50, ZMAT1, PLD2, DGLUCY, ERAP2, AKNA, PACS1, MACF1, TEAD4, KSR1, TEPSIN, HLA-DQB1, PHC1, PYGO1, ADRA1D, KRT86, GIMAP5, PHLDB3, ODF2L, C3orf62, MON1B, SELENOI, WDR49, ZNF208, EIF5B, INTS11, ABCC12, NLRP7, CCRL2, DIAPH3, CSNK1D, ABHD4, CLEC18A, MEX3D, ZNF641, BOD1L1, LRRC61, TJP3, FLII, NFATC2, RIN1, LAMA5, C1orf159, PIGQ, SERINC1, RAD9A, PLCD4, FAM184A, DNMBP, CFAP184, EVI5, WWC2, ZC3H13, CDK11B, THOP1, DHX37, RBFOX2, PRODH, TENT5A, KRTAP1-1, ERICH6, KCNH8, ASPM, SFTPD, MVP, TRIM59, TMEM145, SLC46A3, CEP128, CLSTN3, DCHS1, HMG20B, RAD54B, DPYSL4, SLC12A7, FADS6, KIF25, HES6, GBA1, ANKRD31, ITGA1, OR1F1, OR51B5, HIVEP1, CDH13, GGN, NUTM2B, KRTAP10-6, SYNM, MSH2, ZNF525, PNPLA3, TRPM4, TAF3, HELQ, NUP50, MMP21, CCDC170, RGPD4, KCNK13, ANKRD61, MEAK7, HTT, POU6F2, CER1, ENTREP3, TUBE1, SLC22A16, POLD1, GPX1, ANKS1A, PDZD2, MTR, DRD4, PIGF, DRC2, SAFB2, OLFML3, NBPF9, PRMT2IP, SMARCC1, ZNF512B, KIF4B, MUC8, ENTPD2, IGFBP2, KRTAP4-3, PRDM15, C11orf96, LARP4B, PPP2R3B, PDCD11, LMBRD1, IL17RA, FAT4, MTNR1B, RRBP1, ARHGEF18, SCN10A, RAB37, TMC6, BCLAF1, GPR142, IL7R, TOR3A, ADAMTS20, OPALIN, MYBPC3, NBPF1, FAT1, CD177, PRDM11, BCAP31, MIB2, B3GLCT, MAML1, WNK4, AIFM3, SLC7A1, SARM1, SMURF1, ZNF552, MAGEA1, RGS3, HEXD, CES1, DYNC2I1, CCDC90B, MRPS35, HLA-DRB1, DDX11, CFAP126, KRT10, PLCH2, FBN3, UMODL1, ZNF217, APH1B, SHOX2, PTER, RNF25, GSTM5, ENG, SLC25A16, VCX, KIF16B, SUN2, CD244, BAZ2B, ENGASE, TRNT1, FIZ1, PFKFB3, CPED1, GUCA1C, C1orf167, FAM8A1, ARAP1, AVEN, CIMAP1D, ZNF280D, HHAT, UBL4B, RYR2, URB2, DSG3, RBM44, ZNF383, POMC, GOLGA8O, RHOU, LRRC47, CHD3, RGS12, TMEM132A, HOXA10, USH1C, PDE4DIP, ITIH2, SPINK1, FASN, ZNF609, MAGT1, AGAP1, OR7A5, CSF1, DAB2IP, AGAP4, KRTAP10-11, PRLH, CCDC39, LIG4, SLC38A11, CAPN10, KRTAP4-11, ATP2C2, TAS2R3, C11orf24, MAGEA8, MARF1, CCDC141, PGAP6, DHX35, PIGG, RAI1, RPL5, P2RY6, LCMT2, RGS11, PPP1R3D, SLC29A4, MSTO1, GALNT11, TLE6, EPB42, PKD2L1, DFFA, ARFGEF2, GOLGA8M, SAXO6, NPAS4, ASTN1, GTF3C4, SCN9A, MFSD6L, COL18A1, SPPL2A, ZFHX4, NMT2, USP17L18, APC, SH3RF2, PRR23C, SEPTIN7, S1PR3, NBPF20, NSD3, SERINC2, TAF1C, TGM3, ALDH18A1, ZKSCAN3, NBPF10, LIG3, RPF1, KLRB1, MPO, PAPLN, PCF11, CPSF2, PHF3, LNPEP, IRAK3, SYCP2, PADI3, UPK1B, USP29, KPNA7, KAT6B, CNTN6, ZNF90, FGF1, HLA-DRB5, ZNF646, TMCO4, MPPED1, DIAPH1, CES5A, PILRB, GOLGA8T, TREX1, NOTCH4, POU2F1, CYP2A7, LAMB2, SELENOO, TDRD3, DNAAF2, PPP1R12A, CARD10, POLRMT, MIEF2, GLYATL2, NOC4L, SMPD1, CDK18, NACA, SYNGAP1, PIEZO2, CFI, ZNF366, HOXB3, ST8SIA4, SHC2, KRTAP10-1, DOCK1, DELE1, PRR15L, COL4A1, MAN2B1, RCC2, ICE1, PCDHA12, MCC, HSF1, GEMIN4, SPDYE4, TRIM43, CCR8, TMEM41A, MARCHF8, PIK3R5, ZNF14, ZNF750, HNRNPUL1, ADA, CREB3L1, THSD7A, BAIAP3, RP1L1, ZNF844, ABCC10, HAL, GPR107, PEAR1, MRPS7, KIF14, MGRN1, ANKRD2, CNTNAP3B, PSMD9, SIN3A, ZBED11, NDUFB10, C9orf85, SLC9A2, COL24A1, PLEC, OR4C6, KRT78, ULK1, TOP2B, ADGRV1, SACS, HK2, CHERP, FRMD1, WNT5B, FLG2, TNNI3, LCE2B, CHD9, MED25, CD63, PEX5, GOLGA6C, SPEN, EXOC3L1, ZNF57, SNRNP70, CNOT2, CFAP251, PCDHA1, DCAF8L2, CHRNA3, FLG, LNP1, CEBPE, CLP1, GZMM, ZNF681, SRA1, ST14, TRRAP, HMX1, ARHGAP24, MDN1, PRAMEF11, CUL4B, TNFRSF11A, OR2B2, AFF2, PGLYRP2, OSGEP, SAA2, RIOK1, DSCC1, NOB1, KIF1A, GAPVD1, AKAP13, SELP, KRTAP4-2, FAM186A, PRG4, KRT9, PRDM9, IZUMO2, AMMECR1L, WARS2, CCNP, PTH2R, DBF4, ITIH5, OR13C9, TARS1, LARS1, FLNB, NIT1, CDR2L, GNLY, KRTAP5-10, PACC1, CLCN7, FUCA1, TRIOBP, KRI1, RTTN, THNSL1, FPGT, GATM, SLC25A47, TRPV6, MYO15A, AUP1, MYO1H, ATRN, TRMT61B, KRTAP10-7, ZNF154, AFAP1, TTC6, ATXN7, NBEAL1, PRR12, SGO1, SH2B2, NFKBIB, SHC1, KLHL13, PLA2G4E, GOLGA8H, NLRP14, CORIN, POTEJ, HELZ2, IL12RB2, ZNF747, ANO4, ARHGAP22, INPP5D, CFAP92, SLC19A1, VSTM1, KRTAP10-10, BBX, KCNC3, LRP2, EMILIN3, EFCC1, NAA25, CDHR5, ZNF568, MUC17, SLAIN1, LRRC37A3, CHDH, SLTM, CLDND1, ZNF205, LPIN1, CDCA2, ITGA9, ZNFX1, APEX1, UCHL5, ZNF91, ABI1, ZNF700, NUCLEOLIN, CHKB, ZFP42, TBC1D3, NUDT18, GID4, PRB4, CUTA, CCDC166, CRMP1, SHMT1, SPTY2D1, VPS72, DNAH17, ZNF341, PCMTD2, XRN1, FANK1, MAP3K10, MAPK3, ALMS1, TRPM5, KIF26A, R3HDM4, GDNF, AXIN1, SFSWAP, RHBDD2, KIAA0408, ZNF582, THADA, HKDC1, BLVRB, HERC2, WDR25, STX8, ABCA3, CFAP46, MZT2B, PSG1, LRRC49, ITGA3, SLC22A1, POM121C, SRRM4, SV2C, WDR27, MAN1A1, HRCT1, ESYT3, RGL3, ALPK3, BTN3A3, MMEL1, POM121, MED13L, SEC23IP, HAO2, GOLGA6L6, FRMD3, SLC12A4, IVL, TRAK1, GDF7, SCAP, TMUB1, PEDS1, MDGA1, EFR3B, FH, ZSWIM5, SHANK3, ACOX3, PSG8, SIPA1, PLBD1, AFDN, PPFIA4, HLA-B, ARSD, CACHD1, RASGRP1, SPEG, ANO9, LAMA2, MACO1, ADCY9, SRSF6, TMEM132D, SPAST, KMT2E, GPC6, GTF3A, TDG, RALGPS1, CFAP77, LRTM2, SEMA6D, DBNL, DIDO1, GSDMB, GNRH2, ANKZF1, CACNA1A, TPSD1, CCDC40, VTCN1, PIEZO1, HIC2, ZNF71, CTAGE8, PLEKHD1, ENDOV, HEATR1, CEP152, ACY3, PALLD, OIP5, TNFRSF13C, ZHX2, MUC5B, MS4A15, IL17RE, ABHD17A, RPH3AL, IL17RC, ARHGEF38, SLC22A31, P3H3, CASKIN2, CLCA1, NLRP5, BACH1, ADAM18, RIMBP3, STK32B, CDH23, MTF1, AQP12A, ADAM33, FCHSD1, AHNAK, MARCHF10, DHX38, GAB2, MOK, FNDC9, ALB, SEMA6C, COL3A1, OR11H1, PANK1, RAX, FAM187A, NEIL1, DST, ATXN3, STRA6, OTOG, MUC4, FOXJ1, ICA1L, NOL4, CDC23, OBSCN, CBFA2T3, BAIAP2L1, LATS2, FADS2, PLCB3, HSD17B4, ADAMTS7, ZPR1, COL5A3, RERE, OR6B2, ATN1, SNAPC1, GPSM1, ALKAL1, ALPK2, OR6C70, RECQL4, TG, ARHGEF17, EML5, SRP68, AXDND1, LINS1, TAF7L, PRRC2C, MMP17, MADCAM1, BSN, ZNF493, GOLT1A, CYP3A7, ANKK1, SLC7A8, ALG13, BLVRA, IGIP, METTL17, KIAA1614, FN1, TRAPPC9, TTC21B, SLFNL1, RET, HAO1, SORCS2, TPD52L2, KRTAP5-4, TIMCC, GALP, CTRC, EXOC2, CITED2, RRP12, TXNDC2, ROBO2, PSORS1C2, GLYATL3, DPEP2, LAMA1, SH3GL2, IGSF9, TRAPPC14, AR, FBXO10, KCNH2, MMP9, RAB11FIP1, MUCL3, UGT2B17, TCF21, XPO5, DLGAP4, SLC9A3, SBK3, KRTAP5-7, BAG5, EP400, EPS8L3, RANBP3L, INTS10, EHBP1, NIN, FOXN3, DOCK2, SOX21, PCNX1, CYP2E1, STING1
